Paper: PMC3024232
Gene lists read by software from the paper's tables and supplementary files (Rummagene). Names were converted to human gene symbols, whatever the organism studied; row order is not kept.

Column: 1743-422X-7-373.nxml--DEG
Caption: reproducibility of result. The sequences of RT-PCR primers are shown in Table 8 and **9**  After four days differentially expressed genes (DEGs) primer sequences for quantitative real time PCRPrimer sequences four days post inoculation of βC1 of ChLCB for Q-RTPCR analysisSA1SA2SA3SA4
Genes (5): ADCY10 SH3BP5 STAG1 STAG2 STAG3
